Source: Rummagene, which extracts columns of genes from supplementary tables. Genes are given as human symbols even where the study used another organism, and not in the table's order.

Genes (11): CREB3, LINGO1, ATP6V0C, DNER, FKBP8, STX4, FBLN5, STX1A, RUSC2, HERPUD1, RTN3
Column: srep43143-s9.xls-Sheet1-Supplementary_Table_S10_The_EIPs_whose_knock_down_have_been_reported_to_be_effective_in_infection_inhibition_of_other_viruses
Caption: Supplementary Table S10

Genes (12): GRN, EFEMP1, PHGDH, CREB3, VAPB, FKBP8, RUSC2, ATP6V0C, PCYT2, RTN3, BNIP3, FBLN5
Column: srep43143-s8.xls-Sheet1-Supplementary_Table_S9_The_EIPs_reported_to_interact_with_other_virus_proteins
Caption: Supplementary Table S9

Genes (106): BCAT2, MTNR1A, PPP1CA, IL1R1, UQCRFS1, CDK5, DCPS, APP, KAT5, HDAC1, JUN, SLC6A2, PSMA4, SNAP25, PSMB1, KCNH2, PRKDC, POLA2, NAE1, PSMA7, TRDMT1, PSMD1, EEF1A1, EGLN1, BCL2, UQCRC2, DHODH, PSMD2, HMOX2, CD55, PSMA5, BCL2L1, CACNA1A, PRKAB2, CFTR, SCNN1B, CAMK2A, VTN, PTGES3, HDAC8, RAB5A, PIK3R2, PDHB, PRMT1, PRKACB, SCNN1G, TGM2, OXCT1, RAC1, SIRT3, PSMA1, VAMP2, PSMA3, IL23A, ABCC1, VCP, VAMP1, ANXA3, NOS3, NR3C1, HSP90AA1, PHGDH, NNT, SYTL4, CAMLG, SQLE, ARAF, NDUFB9, PSMB5, RHEB, PSMA6, SMARCA5, VKORC1, GET3, MTOR, SLC25A10, PSMB2, UQCRC1, CSNK2A1, NDUFB10, PSMB3, NDUFS2, ATP5F1B, CAMK1D, PRKACA, VDAC3, UBC, CALM1, ADRB2, SLC6A5, SLC6A9, RPS6KA1, EGFR, PSMB7, SLC6A4, UGCG, TAT, PSMA2, MDM2, CDK9, FN1, SCNN1A, EPN1, SLC6A1, SLC6A3, HDAC3
Column: srep43143-s10.xls-Sheet1-Unnamed_8
Caption: Supplementary Table S11

Paper: PMC5318855
